Paper: PMC8962127
Source: Rummagene, which extracts columns of genes from supplementary tables. Genes are given as human symbols even where the study used another organism, and not in the table's order.

Column: 13287_2022_2781_MOESM1_ESM.docx-0-Gene
Caption: synthesize cDNA from 2 µg total RNA. Then qRT-PCR was conducted as previously described [**1**]  Additional file 1: Supplementary Materials. Table S1. Nucleotide sequence of primers used in qRT-PCR.Table S2. The sequences of the RNA oligoribonucleotides.Table S3. Primers for ChIP. Table S4. Micro-CT results of new bone formation in calvarial defect models. Figure S1. Flow cytometry results of cell surface markers (CD90, CD105, CD29, CD34, CD45). Figure S2. Overexpression of SNHG5 promotes osteogenic differentiation of hBMSCs. Figure S3. Overexpression of YY1 promotes osteogenic differentiation of hBMSCs. Figure S4. The location, full-length and secondary structure of SNHG5. Figure S5. GDF5 is a target of SNHG5/miR-212-3p axis. Figure S6. Knockdown of GDF partially inhibited the osteogenic function of miR-212-3p-inhibitor. Figure S7. SNHG5 and GDF5 promote bone formation in the critical calvarial defect of mice
Genes (5): GDF5, BGLAP, GAPDH, RUNX2, YY1
